Paper: PMC8033158
Gene lists read by software from the paper's tables and supplementary files (Rummagene). Names were converted to human gene symbols, whatever the organism studied; row order is not kept.

Column: Table_3.xlsx-Sheet1-symbol
Caption: Click here for additional data file
Genes (269): RTKN2, CFLAR, OBSL1, CDYL, TBCK, ANK3, CEP68, HYPK, FILIP1L, IFNLR1, GSKIP, AFMID, IHO1, MARK3, STK32C, TMEM242, MVB12B, HNRNPDL, RPL32, PSEN1, PHF14, BSDC1, IPO11, SERPINB6, SNX5, LTA4H, DUT, MAF1, PTGER3, MAPKAP1, ANKLE2, TMEM108, EPHA3, DPAGT1, SVEP1, H2AZ2, PPIE, THOP1, TM4SF19, C1RL, FKBP5, UBE2D3, CD96, SEC16A, TMEM59, ENDOV, RASSF8, PAQR3, RBSN, CHEK1, GABRE, EFCAB11, PLCB1, SPOCK2, DENND1A, ATF4, FIP1L1, RBM3, NR4A1, ZFYVE28, TMEM145, DCN, B9D1, DOCK9, ISCU, MPPED2, ARFRP1, VPS28, ACSM3, ACAA1, ZNF519, ZNF81, STX10, C8orf34, UBALD1, FANCD2, ARHGAP11A, TSC22D1, ADGRG1, SEMA4D, CROT, FIS1, GULP1, KBTBD3, RPL34, MRPL2, FOXP1, AP1S2, TNIP1, CAMKMT, IDS, PDE4DIP, ABCA9, VAMP2, NSFL1C, INVS, RPL7, PKM, DMPK, PTPRC, HDAC4, KLHDC2, SRSF7, NECAB3, RPL14, ATP8B2, PPP1R12B, PCDHA9, PIGX, ZNF726, NPIPA5, POMGNT1, MROH1, ZFAND2B, ZNF670, UVRAG, METTL17, HPS1, RILPL1, INTS3, CACNB1, ARMH3, SNED1, PHPT1, RPS27A, RPL28, HHIPL1, GRK6, COX6C, IP6K2, PDLIM7, LAS1L, AP1B1, IFNAR1, ACOT2, TPM4, CXCL12, RAD54B, RPL17, SCD5, FOSB, SPTB, ABCA3, DIXDC1, SLC3A2, CNOT4, RNF157, TUBA1A, LTBP3, ARL6IP4, LEPR, S100A4, USP4, CDCA3, NAGK, PRKCA, DNMT3A, CAMKK2, ABCD1, LRRN2, CLPP, MXRA7, CX3CL1, RUMY1, SLC35G1, SLC2A11, WWOX, SCRN2, STAT1, UBA52, NELFA, FAH, TGIF1, TNKS, EIF4E2, TMTC2, SCLY, BBS9, RELA, NDUFA3, MIEF2, TAF9, KIAA0513, ZNF771, SAT2, STX7, GRIK2, RBP1, EEF1D, EEIG2, IPO13, TBC1D10A, XPA, APOLD1, ZNF44, CRELD1, CCNDBP1, TCEA2, NTPCR, ACTA2, GAREM2, NTMT1, DBNDD1, CYB561A3, MDFIC, POLL, DENND2A, SLC7A7, RPRD1A, LRRC27, BLOC1S1, KIF4A, TPM1, CIRBP, FMC1-LUC7L2, MAPKAPK2, SLC39A1, NEK2, JAM2, PNKD, ITSN1, RCAN1, FASTK, NARF, DACT3, PRRG1, ZNF615, PPHLN1, RPL6, RIC1, CLSPN, TRIOBP, C1orf54, CYBC1, SLC2A13, TSSC4, RARA, KRABD4, PCSK5, DENND5B, DGLUCY, UBR4, DRG2, FOS, AZI2, TUBGCP3, VSTM4, UBAP2, BCAT2, EXOC3, L3MBTL4, OSGIN2, NEXN, ITIH5, PSMC5, GATD3, PATJ, CRAT, CYB5R5, LHPP, FAT3, CALCOCO1, MLXIP, NADSYN1, IRF3, SLC35A2, PDK1, SRSF2, TIA1
